Source: Rummagene, which extracts columns of genes from supplementary tables. Genes are given as human symbols even where the study used another organism, and not in the table's order.

Genes (162): AEBP1, AFF2, AHRR, AR, ARID1A, ARID3A, ASH1L, ASH2L, ATF3, ATF6B, ATRX, ATXN7, BCL6, BCL6B, BCLAF1, BHLHE40, BRCA1, CAMTA1, CASZ1, CIC, CLOCK, CREB3L2, CREB5, CREM, CUX1, E2F5, EBF1, EGR2, EGR3, ELF2, ETS2, ETV6, EZH1, EZH2, FOS, FOSB, FOSL1, FOXM1, FOXP1, FUBP1, GATA2, GATA6, GCFC2, GLI2, GLIS3, GON4L, GTF2I, HES1, HEY1, HEY2, HHEX, HIF1A, HIF3A, HIVEP2, HMBOX1, HMG20B, HOXD1, HOXD3, HSF2, JAZF1, KAT6B, KDM5D, KHSRP, KLF10, KLF11, KLF4, KLF6, KMT2C, KMT2E, L3MBTL4, LRRFIP2, LYAR, MAF, MATR3, MBD4, MECOM, MEF2A, MEIS1, MEIS2, MIDEAS, MLLT10, MTF2, MYBL2, MYNN, MYSM1, NCOA1, NCOA3, NCOA7, NCOR2, NFATC1, NFATC2, NFKBIZ, NFX1, NFYC, NR2F1, NR3C1, NR3C2, NR4A1, NR4A2, PBRM1, PBX1, PLAGL1, POU2F1, POU5F1, PRDM15, PRDM4, PRDM5, PSPC1, RARA, RARG, RBM22, RERE, RFX2, RFX5, RORA, RREB1, RUNX1, SATB1, SCAPER, SCRT2, SMAD1, SMAD3, SMAD6, SMARCA2, SMARCAD1, SMARCE1, SOX13, SP140, STAT1, STAT2, STAT4, TAX1BP1, TBX18, TBX3, TCF19, TCF25, TCF7L2, TERB1, TET1, TFAM, TFDP2, TGIF2, TOX2, TSC22D2, TSHZ2, TTF1, TUT4, WDHD1, ZBTB11, ZBTB20, ZBTB21, ZBTB38, ZBTB40, ZBTB44, ZBTB49, ZC3H7B, ZC3H8, ZEB1, ZEB2, ZFHX3, ZHX3, ZIC2
Column: 41467_2018_3959_MOESM6_ESM.xlsx-sheet_1-Differentially_expressed_transcription_factors_in_LECs_grown_on_stiff_or_soft_matrix
Caption: stiff (25 kPa) or soft (0.2 kPa) matrices. Affymetrix GeneChip analysis revealed regulation of 277**1**  Supplementary Data 1

Paper: PMC5904183
